Gene lists read by software from the paper's tables and supplementary files (Rummagene). Names were converted to human gene symbols, whatever the organism studied; row order is not kept.

Genes (769): MED1, CD163, SEC23A, SAMD13, ADCK5, SCN5A, JKAMP, PRKACB, MFHAS1, ERBB4, ARL6IP6, ABHD8, TMEM185B, MFSD6, P2RX2, OTOF, PPARD, SLMAP, CHD3, BNIP1, AGBL5, ENTREP2, CHD6, HOXB5, SCARB1, RHOH, GRK6, TMC5, SCARF1, OR2A4, SEMA6D, ZNF562, CRHR2, FBXO48, PIKFYVE, GPAT4, AGAP3, DENND1C, BMP8A, ASH2L, SOX10, TRIM6, PICALM, CCDC32, FAM43A, TASOR, FAM168B, TNFRSF11A, TAX1BP1, ORC2, XKR6, MOSPD2, UPF2, RPS6KL1, CNIH4, DDTL, TXNDC16, CERT1, ZNF532, RIMS1, PDCD4, TANK, SOD2, LRIF1, SGSM1, ZNF292, BBX, DIABLO, KLF12, VPS13A, RASSF1, TCF20, GPER1, CDKN2A, ICOSLG, CHRM3, HGSNAT, SPOPL, IL20RB, TBC1D30, ZNF675, B3GNT4, CWC22, PPP1R17, IKZF1, CCSAP, NDUFS7, GRIK4, NCEH1, SRSF10, FEZ2, TRIM24, SREBF2, MSLN, PTPN22, NT5DC4, SRD5A1, SEMA3A, ZNF81, UBE2C, PACS2, PRKAG2, SAP30L, MS4A7, TANGO2, PVR, ZNF707, ARHGEF40, EPHX2, STRADA, NUTM2B, AP1S2, VWC2L, BMP1, TM4SF20, ZNF317, SNX30, DCLRE1C, MTCL1, MACO1, SMIM29, BCAS4, CLDN19, KPNA5, CUL3, MBNL1, TMED5, UCK2, AIM2, RCAN3, DEMA1, STAT5B, ELL2, GOLGA8G, TMEM184A, ZKSCAN1, MTMR10, STAT5A, CXCR2, ERLEC1, MAPK10, PPP2R2B, PPP2R5D, POC1B-GALNT4, CDK14, SEZ6, LAX1, GOLGA6L9, SPRED2, RWDD3, MME, PABPC4, GLIS2, HIF3A, TSPAN17, PLEKHM3, SAMD8, POGK, SYK, EDARADD, ARPC5, GSG1, TRIM17, TBC1D31, RAB5C, LDLR, SYBU, CHI3L2, COLQ, RASSF5, TSPOAP1, CELF2, GALNT3, SERPINB1, DMTN, GOLM2, C17orf58, RET, CBFB, EOGT, C2orf69, ATP6AP2, ETAA1, ALG8, CD46, RAB8B, RAB26, FOXI2, MTMR9, LRAT, ZNF23, PLAG1, LIMS1, ZNF239, KDM6A, EXOC6, ATP10D, NPHP1, KLRD1, PLD5, MYO9A, TMEM156, SLCO4A1, TTC9C, UBA6, GARRE1, PIK3C2A, RAB11FIP1, ADGRL1, PACC1, NLK, STYX, BTBD10, PBX4, MCUB, CERKL, KCNQ4, NSD2, PDE4B, TCF12, ZNF28, ZIK1, ZNF41, FCRL1, RRM2B, SMCHD1, ZNF207, DYRK2, NDUFB8, ADD2, ASH1L, BBS7, WSCD1, AFG1L, NDST3, MARCHF7, TMEM87B, DDX59, CD101, PIWIL3, TTPAL, HOXD9, DNAJC16, PARM1, C1QTNF1, MRTFA, NYAP2, LHFPL2, HEMK2, TRMT2B, SH3TC1, PPARA, DSC1, IGSF9B, TMLHE, SYNJ1, MINPP1, MPRIP, SDHC, FGFR2, VSTM2L, SLFN13, PDE4D, TMEM50B, DMD, MSS51, CACNB2, LTAP1, CYB561A3, KDSR, ABCG2, GALNT9, CIRSR, NDRG4, RIT1, R3HCC1L, NETO1, PIK3R1, NCKAP5L, ZNF195, TEAD3, RAB3GAP1, GCFC2, TOMM40L, WDR20, PRDM10, CUX2, NSUN7, PPM1K, ITPKB, INPP5E, MS4A14, PID1, ABCB11, DGKZ, GINS4, H3-3A, WFDC1, UBE2J1, DNAJA4, PINX1, CCDC150, PNMA8B, ANKRD36, CRACD, C18orf54, PTPRO, ELK4, PRDM16, EPS8, KIAA0232, PIK3CD, TSLIG1, CYBB, KIN, DSP, REXO2, RTN2, GZF1, STK40, DGCR8, GIGYF2, IL22RA2, CTU2, PPP1CA, RAB40C, FAM89B, LNPK, CFAP96, CCAR2, BTLA, OS9, ANKRD6, USP39, ALDH2, ELMO2, GNAI3, ABHD3, DCPH1, CD40, PRR29, RAPGEF4, MYLIP, ALDH3B1, MAPK1, PAFAH2, SNAPC5, MOB1B, GTF2IRD2, DRAM2, CYTH4, SLC25A20, TMEM74, TCF7, CYP4F11, KAT6A, TLR10, ZNF710, SLC25A53, PLEK, KIAA0930, CCNH, CCN6, SLC41A3, YIPF4, RNGTT, PTPN2, PMEPA1, IBTK, IAPP, ZNF431, LRRC27, NSL1, IL4R, ORC4, TM2D2, SIK2, EBAG9, CARF, GTF2A2, CAPZA1, PLEKHG7, NEK6, PEX16, SLITRK1, CCNDBP1, FLII, CAST, MAB21L2, TRIM68, YWHAZ, SMOC1, POU2F1, HDAC11, IMPA1, AP1B1, MLXIP, ARID5B, RHOT1, PCDH9, HDAC8, IRAG2, NOTO, SLAMF1, BCL11A, MRPL11, GAL3ST4, TBL2, MEF2C, MINK1, VCPIP1, FBXW4, SCRN1, IL23A, ZNF277, ZNF184, FHL2, LSP1, MYBL1, LBR, SMARCB1, FTSJ1, C6orf120, ELAPOR1, PTPRF, TRIM33, ENKUR, CD44, ANTXRL, CTBP2, CEP350, PAQR3, ADCY5, SNX29, PLCB4, DDR1, STK17B, TENT4B, STAM2, CACNB3, CCDC121, MECOM, FICD, ACOT11, INO80D, SULT1C4, CEP78, TMEM41B, BANP, NBPF11, ITSN1, UHMK1, HNRNPC, PYGO2, NUTM2F, DMXL1, EXOG, BET1L, SHTN1, MSANTD1, ZNF200, DNER, SLC39A3, RSBN1, ZBTB41, CBX6, ENAM, SPATA9, CS, MAP3K2, MIGA1, SRR, OGG1, TTC21B, SLC22A3, PPM1B, TMPRSS3, BCL2L11, KCNJ1, SSBP2, DDX6, ZMYM2, NRDC, PCDHGA3, CAPN1, AK5, DNHD1, FAT3, HOXA7, ABCA9, ZDHHC13, ATP8A1, HMGCS1, TMCO1, PAG1, SEMA4F, CASP8, TPD52L1, NUAK2, ERP44, SHC4, CPNE3, PLCD4, ACAP2, CACTIN, CCDC93, CAMK1, UBE4B, NEURL4, WSCD2, FHOD1, BCAS2, CES4A, CCND3, DPY19L3, DYNLT3, BAHD1, DNAJC10, BLOC1S2, TEX14, NOX5, FBXO27, DEPDC1B, SLFN12, EHMT1, CBFA2T2, RUNX1, DOP1A, FBXO8, ATXN2L, ZNF12, MUC5B, ADARB1, PITPNM2, VPS26A, CNR2, POU2AF2, PLXNA4, NDUFAF5, GRIN2B, CAMTA2, EZR, CLVS1, COTL1, PNMA3, TRMT1L, SLC38A9, POLH, SUPT7L, GREM1, AFAP1, PAPOLG, B3GNT3, NXPE3, GALNT17, CTNND1, GPSM1, TEF, SCRN3, SNTB2, NUGGC, CDK5RAP2, FERMT3, PIK3R3, KDM1B, ANK3, ADIPOR1, UNC13A, PCDH11X, MARCHF1, SPATA31G1, ZNF331, MEIS2, PCDH19, RAB6A, CAMK2N2, KIAA0319, QRSL1, CD180, TPM3, SMIM14, SELL, THUMPD2, ARFGAP2, GDAP2, NF1, DOCK10, IL17REL, CYB561D1, DDX19B, CHST10, MAP10, NFATC2, DGKD, ARVCF, NFIA, ELN, RBM12B, LIMD2, EMB, SASH3, ZNF493, IRAG1, SACK1G, CNOT3, ITSN2, TRIM7, PRPF39, IRAK2, RPS6KA5, SPAST, CLEC2D, LCAT, ELFN2, TNKS, PLEKHA3, TRAF1, ARHGAP12, P2RY8, MTMR8, CACNG3, GFPT1, RASGRP3, ADCY6, CLGN, STX1B, LBH, TTC7A, ISLR2, NUP62, CHRNA2, ZNF25, CNNM3, DNAH2, YTHDC1, PALM2AKAP2, SYF2, UNK, BARD1, MTO1, PIK3CG, DERL1, DNASE1L1, FAF1, ENTPD4, ERI1, MOB4, CHMP3, GPHRB, RAB33B, UBE2I, SMAD3, COL11A2, ZNF512, PDK1, RAB27A, DRC10, ZNF677, TSLIG3A, MAP3K8, PPP1CB, GNRHR, PCDH1, MPPED2, GAN, NOD1, CCNQ, FAM216B, MCPH1, PALM, NEDD9, TMEM181, HLA-DQA1, ATP11C, NF2, DUSP19, ZBTB8A, ATG9A, N4BP2, FUT7, CHEK2, MORF4L2, EXOC4, MED12, THAP7, IL15RA, SYNE2, AMIGO3, ILDR1, SUN1, CATSPERG, FAAP24, C8orf48, SLC25A48, ZNF585A, AQP3, UBR5, RUNX2, PACS1, DHFR2, SYPL1, CPAP, ZNF83, SIGLEC12, UBR1, SUMO1, FAT2, OTUD1, SORL1, BDNF, DEF8, BACH2, ZC3H6, RUFY4, TACSTD2, APBB2, LRCH3, RGS20, MYO3B, VEPH1, RNF214, NFASC, NHEJ1, LYSMD3, ZBTB37, TP73, EVL, SP3, KCNAB3, SETD4, HORMAD1, PIP5K1A, CERS3, LGR6, ZNF385B, NOL4L, PSMA5, EIF1AD, MICB, ODAPH, CEP128, ANKHD1, AKAP13, AFDN, NT5C1B, PEA15, ABCC3, SECISBP2L, EFTUD2, TCAIM, RAD17, ZNF155, DIDO1, AP2A1, CD207, NUP50, PTPRN2, ZNF765, NPAT, GLP1R, TMEM243, FAM13B, TAC4, TCAF2, CISH, RANGRF, KCNN3, MAP6, PAPOLB
Column: 41408_2017_33_MOESM5_ESM.xlsx-Table_S8-Unnamed_3
Caption: The number of miRNA−mRNA pairs for the 13 differentially expressed miRNAs was 1088 representing **7**  Table S7

Genes (6): MAPK1, PIP5K1A, IMPA1, CACNG3, SYK, RASGRP3
Column: 41408_2017_Article_33.nxml--Unnamed_0
Caption: associated with survival. First, the prognostic impact was assessed in the CGCI cohort of 9**2**  DE-miRNA target gene expression is associated with survival in DLBCL patients (n = 92) (log-rank test)PIP5K1AIMPA1SYKRASGRP3MAPK1CACNG3

Genes (179): CAPS2, GCKR, CLDN19, INIP, ADAM29, KBTBD12, UPP1, ZNF180, CCNJ, IQGAP2, RPS3, CCDC17, CDH18, MBD3, RIPPLY3, PRDM16, DNAJA4, OR2C3, BANP, NSG1, COL24A1, CFAP69, HOXC6, NME6, ERBB2, ODF2, KCNIP4, SP9, RAF1, CYP4F12, NUP62CL, SCNN1B, PTPRT, LTBP3, ENTREP2, CBLN2, RAPGEF4, MUC5B, SRRM4, AIFM1, PRR5, MAGIX, HTR3E, APLP1, CREG2, XPO1, CAMKK2, PCARE, PPA2, MBD1, RHOT2, ACBD5, PCDHA9, CREM, PNPLA3, ESR1, PACSIN1, MBP, BAIAP2, NR2C2, NEDD4L, BACE1, SLC25A10, NRG1, TMEM79, GPSM1, EQTN, OTOF, PCDHGA2, NOSIP, GSTM1, KCNJ1, EYA1, GPR26, ACTN1, MYCL, UGP2, PIWIL3, DNMT3L, IRF5, NFS1, CACNA1B, RSPO4, FCGR3A, DIRAS1, SAFB, SEZ6L, ZNF821, SLC13A3, CERS3, MAPK10, SOX2, FGFR3, ABLIM2, PTGES2, GALNT9, TBX5, TRIM7, ANTXRL, FGFR2, FAM3A, TRIM6, ABCG4, SYT13, MGAM, TCF15, CLVS1, DCLRE1C, TBX4, IL18R1, TPD52L3, GCM1, FAM86B1, CABYR, HNRNPK, PIP5K1A, IMPG1, TNS4, OGG1, CLDND1, UBE2V1, SH3TC2, PPARA, ADGRG7, SLCO1C1, ROBO2, SAP30BP, NALCN, LDLRAD4, UBALD1, FLNB, PAQR6, PLEKHG5, TMEM125, PCDH11X, AIRE, TP73, MAGEB2, PACS2, GAS2L1, SIX6, DYNC1I1, ALDH3B1, ERC2, CDH1, SLA, ANKRD30BL, SCUBE1, MME, PPP2R2B, ADGRB2, SLC30A10, ST3GAL3, DMPK, SETD3, ZNF365, NTNG1, HOXB5, CRHR2, NRXN3, SHISA7, C8orf74, SMDT1, DLGAP4, PPP1R17, COLQ, STMN2, ICA1, ARHGEF1, STPG1, PLD5, CDK7, RPS6KA5, INTS9, BDNF, LYPD6B, PCDH11Y, TMEM101, GRIA3
Column: 41408_2017_33_MOESM2_ESM.xlsx-Table_S6-Unnamed_3
Caption: these with miRNA target predictions. For the high expressed miRNAs, the analysis resulted in 2**4**  Table S4

Paper: PMC5802506
